Paper: PMC12802942
Gene lists read by software from the paper's tables and supplementary files (Rummagene). Names were converted to human gene symbols, whatever the organism studied; row order is not kept.

Column: gkaf1537_supplemental_file.pdf-0-id
Genes (18): AARS1 BCAS2 CCT2 FAAP100 FANCM FIGNL1 H2AZ1 KIF11 MNAT1 NSMCE1 NSMCE3 PPP4C PRKDC RFC5 RRM1 RTEL1 SMARCA4 TOP1
